Gene lists read by software from the paper's tables and supplementary files (Rummagene). Names were converted to human gene symbols, whatever the organism studied; row order is not kept.

Genes (1216): RAD51C CDC42EP1 XYLT2 HAGHL MBD4 AP3B1 UGDH NFKBIE DDX27 MRPL19 TNFRSF1A GFPT1 FSD1 TNFRSF21 COL7A1 DENND1A SNCG JARID2 HSPE1 CUL4B TPP1 KISS1R SLC9A1 HNRNPD PPP4C PRKAR2B GADD45B GYPB FKBPL TRA2A HBA2 TMEM63A RELN PTPRH USP1 FLNA UTP14A GAR1 PSMB10 LMNA NRGN EHD2 POLR1B CMTM6 ELL2 SPARC MFGE8 KLC2 SMN1 FBXO27 SLC25A19 ATP2A3 ID2 GINS2 ANGPTL4 STARD8 HILPDA DMBT1 DYNLT3 MEF2C ATG4B PRKAB1 IER3 YBX3 CTSB CDCP1 AK1 AGO2 TAGLN3 SLC3A2 COL6A3 GNB1L EMP3 CDKN1A DEPDC1B CD300C ZNF274 HNRNPA2B1 CTNNA1 SDF2L1 TRIM8 ISCA2 RHBDF1 MTHFD2 SLC27A5 SH2D2A C3 FAXDC2 CORO2A GCSH LMO2 FBXO32 SIGIRR RNF34 ZNF239 HBEGF DDIT3 P4HA2 STK4 SOX18 RPUSD2 GYPA KCTD5 RAMP1 PFKFB4 DIMT1 ITGB3 GFOD1 AHCY RPF2 DAB2 FLNC TAPBP CREG1 ORC5 ITGAX SLC7A8 MRPL3 COA3 SIDT2 TNFRSF1B EBPL SFXN1 UBE2F KIF3B SLC44A1 STX3 STAT5A DDX49 SP6 SPTB SFPQ MRPL13 HRAS JOSD2 S100A6 ALYREF MAP3K6 TFPI2 TMEM131L H2AC18 MRPS17 ARHGAP17 MSRB2 REXO4 TKT CITED2 PPP1R15A AKR1C4 NUCLEOLIN CAPG SPNS1 CASP9 CUL4A RUVBL1 IL33 S100A11 NDE1 CAV2 PLXNB2 LMCD1 PTMA MYL4 AARS1 EIF4EBP1 FAM120B JAK1 ERCC1 ITGB5 GFPT2 ITPR3 PDGFA SORD NAMPT PCOLCE CD163L1 TSPAN32 MGST1 TIMMDC1 SERTAD1 IL11 SARDH IFI6 ATG7 RBPMS2 MRTFA GEMIN4 NFKBIA RGCC ATP6AP1 GLOD4 IMP3 LCP1 DUT PCYT2 DMTF1 E2F5 CST6 FKBP1A DDAH2 KEL PEX3 AIM2 LY6E ARHGAP22 TCF3 AKAP12 FGFR3 VMP1 FAM8A1 IL4R UBIAD1 TUBA1A CREB3 SPRY4 DLAT HOXB8 GRAP2 MYH14 OIP5 INHBA ZNF175 EMILIN2 SLC30A3 BIRC7 NAB1 HAGH ZBTB17 KLC3 CCL3 GABPB2 ASGR1 HMBS ARAP3 SLC67A1 NQO2 LYN ARHGAP10 SNX2 TMEM54 TAF4B TUBB6 GAD1 LYAR DDX39A NDRG1 LRP8 TIE1 DNAJC4 GTF3A RECQL NUDT6 BTG3 CD44 LPAR5 IDH2 ARFGAP1 GALNT2 POLE2 TM2D3 NRM NTHL1 GPR162 ARID4B GOSR2 PTK2B TXNIP PIM1 INPPL1 RAC2 HLA-DPB1 CAVIN2 FAM216A CMIP HNRNPDL CTSL PSMB7 RAB4B ZDHHC8 PCED1A CIB1 SQSTM1 LRRN4 PWP1 TSPAN5 ITGA2B COL22A1 SHMT1 CES2 CCDC85B EGR3 PAEP MAPK3 MRPS12 MED15 PGRMC2 DUSP1 FAM50A TUBB DAGLA MRPL34 CNOT7 CMTM3 STMN3 GP1BB TRAP1 ING3 SLBP MLYCD WDR13 KRT15 SLC5A6 ULK1 PYCR1 ADSL CD63 TNFSF9 APOE SELENOM CLIP2 RSPH3 TCIRG1 FURIN HMGCS1 AHSA1 AXL IFI27L2 SNRNP25 NIF3L1 S100A10 ISG20 CCT6A SYP CXCL3 IDS ICAM5 KCNMB3 KCNK3 ZHX1 CCT2 CALU TSPAN4 NME4 KLF1 HNRNPH3 MYH9 ST6GALNAC4 GDPD5 MYL6 AP2S1 ZC2HC1C CELF2 MARF1 SLC17A5 SF3A3 HSF2 TAF12 CITED1 VASP CDCA7 CCR7 RRAS SCYL1 LSM6 CD2BP2 CXXC5 TINAGL1 RNF19A PRDM1 GALNT1 ZSCAN9 BMP1 EEF1E1 RIOX2 XK ITGA5 FBXO8 HTRA3 MALL SDSL ERMAP CD9 PRKACB BBLN ELOB MYC VAMP8 CYP11A1 IGFBP6 PUS1 MT-ND5 SOX8 ECM1 NDUFAF4 CSF1R IER2 CBX6 TMEM97 SLC20A1 NUP210 SRRT MIDN GSDMB CHORDC1 RGS16 CDCA4 EEF2K SRSF2 DUSP5 CCL7 CENPM BNIP3L BAG2 PHLDA1 TNNI3 IKZF1 SIGMAR1 ARC SLC27A3 TERF2IP ACTG1 FLT4 FOLR1 CXCR3 GAMT TIMM10 NOSTRIN S100A16 SLC27A2 MT2A SUMO3 DRAP1 TMC6 PPP1R18 B2M EPCAM CAST CEP170B PMAIP1 EGR2 PRSS21 DLK1 YWHAZ RCC1 ZNF22 ASPH SMYD3 FADS1 MLLT11 OSBPL7 SLC22A23 CENPA DNAJC7 DAD1 COCH RAB13 PRR3 PLSCR1 LSS CDK4 CTDSP2 NDUFA5 ZNF655 GAL ATP6V1D TSPAN13 BAMBI BNIP3 SCARB1 ANKRD10 NHERF1 C11orf68 MT-ND6 MKLN1 TOR3A IDH1 REEP6 NAA30 CNOT12 TMEM123 NTSR1 TRIP12 EGR4 CAT PDE6D VCP NFIL3 IL17RC HNRNPU RPL34 MCL1 TYMS SLC37A4 CCT3 SAT1 SH3KBP1 RPS4Y2 IL2RG CYTH2 MRPL45 SLC22A1 SHC1 LTV1 CSE1L HCFC1R1 PRMT6 UBXN6 ATP5MG SSBP3 MYH10 DCBLD2 TLN1 FAM89B PKM NINJ1 SOCS1 ERLEC1 NARF PWWP3A ASH2L C12orf57 HHEX NUDT14 DHFR GSR POLR2H DCLRE1B PELI1 BCL6 DNAJB5 REPIN1 EIF2B3 CFAP45 SET SH3BP1 MANF DNAAF2 EI24 CDC7 DDX18 RPS26 CTPS2 HSPA5 ENDOG PAPSS1 FBL ZBTB24 BLMH TSEN15 ACVR1 PTPN1 ORC1 EIF3C HNRNPK SNRPD1 TNFRSF12A HOMER1 LIMA1 ADRB2 AMD1 ZNF593 RAB26 SNRPE SAT2 YARS1 CHIC2 ERRFI1 CAPN2 ADGRE2 RAP1A GADD45A HBA1 MAGEB2 HMGB1 HCST HBQ1 KIF2A MRPS34 OPTN MYB LYPLA2 TSPAN9 IQGAP1 DCSTAMP THAP4 NNMT MRPL40 MRPL12 MGST2 PPP3CB CELSR2 ATP1B1 PLAU NT5M MAP3K7CL CDCA3 EML2 TREX2 F2R STXBP6 GCAT ARFGAP3 PPP1R16B STAR SDHA ZYX RAB3IL1 UTP4 GRN MPO BHLHE40 HDAC2 CRYAB ELOVL6 FDXR ZNF296 GATD3 NIT1 ASF1A KDELR2 ANK1 SDC3 GSN GABBR1 TMEM183A KIFC3 GZMB TAX1BP3 COPB2 SAC3D1 ANXA2 CBX1 ENO3 FGFR4 DKC1 SYNCRIP LAMB3 UNG RNF138 ACTR1B AMPD3 RHOC HDDC2 TSC22D1 H2AC25 TP53BP1 EPHB4 RPP40 ATF1 FRAT2 TSPOAP1 HSD3B7 G0S2 EGR1 TRIM39 RHBDD2 DDX10 MTIF2 NPM3 DAPK1 HMGA1 RHAG RGS2 GTPBP3 SMOX HMGCL PSMD2 COL5A3 PCNA CLIC2 NFIA MYO18B TIMP1 NFE2 SKA3 FBXO5 TPST2 PMF1 BTBD2 PRDX5 ID1 RIOK1 LGALS1 CA8 GYG1 CXCL8 TFAM NEFH PRKAR1A POLR1D MCM2 LRPPRC RAB24 DOT1L CHMP2A PGAP6 FKBP4 FYN SHPK CLDND1 DHX37 ASNS CBFA2T3 CHMP5 SKP2 KIAA1143 HPCAL1 RRAD H4C8 NUDT8 UROS ARID3B EBNA1BP2 ORAI2 USO1 CD69 PGM3 SH3GL3 CDK5RAP2 TERF2 FECH HEY1 IL18RAP PRKCD KDELR3 GRPEL1 CIAO2B FMC1 TNFRSF10B ING1 CCDC59 RABAC1 DNAJC1 PTPRN ABI2 ICAM2 CTCFL TIMM8B MMP1 FKBP1B CYFIP1 LITAF NPTN USP49 CCNL2 HLA-E MAGED2 RRM2 PIM2 ZER1 NME3 NAP1L1 AREG TOM1 POLR1C CBX3 BID SP100 NPC2 DDX21 GART TNFAIP8 CES1 SDHAF3 KLK1 KLF13 ACRBP TCP1 STX1A MAP4K2 MRPS33 TRA2B STC1 SLC25A13 UBAC1 ZEB2 SLC38A2 SERPINE1 PHLDA2 LRRC8C BAK1 PLCD1 UBE2H GDF15 SLC39A3 MTFP1 RAD54L BMP2K MAPK8IP1 RASA3 UXT DOCK2 HDAC5 ADAM19 POLR1G KLHL5 IGFBP4 HBZ SOCS2 PTPN7 RNF149 POLR3K KRT10 TLE2 GYPE ALDOA RGS3 RNF20 H4C4 MT-CO1 WDR1 RAI14 LASP1 PTP4A2 PSMD13 PACSIN1 ADAP1 FOXD1 RARA SPTA1 PHGDH CTNNAL1 HOXB9 POGK ACTN1 ZSWIM8 NRIP3 LIMS1 PFAS ABCB10 AHCYL1 SIL1 VCL IRF1 PEA15 PYGB CCM2 UHRF1 PRPF19 PNRC2 SPAG9 CALB1 KPNA4 PLSCR3 U2SURP MANBA CCNA2 IFI30 PTPRF PDCD5 NOTCH1 MRPS6 CARD11 ATP5IF1 ATF5 CLDN12 ACVR1B SEPTIN5 NQO1 RPL13A BCCIP MRPL18 WNT5B NPC1 COQ8A FOSB NMU ARHGEF16 SNTA1 ZIC2 SDC4 SLC25A4 LDLR MRPL1 BTG2 TSPAN17 EDEM1 ITM2A C1QBP CLN6 NR2F2 EIF4G3 ETV5 KLF6 MND1 HBD DNMT3B CCND1 ABCF2 STYXL1 CCS FOXA1 PPP2CB TOMM40 P3H3 ARHGAP1 LYL1 SH2B3 STK10 IRF7 LACTB GMFG ITPKA PAFAH1B3 CCT5 RTN4 NXF1 CASP6 C14orf93 H2AC20 NT5E SLC25A10 SNRPF NOP16 PHB1 SERPINB1 KYNU GPR183 ANXA5 TBK1 ZFP36 GNG11 KRT8 PDCD4 PAICS STAT2 MYRF PLOD1 HEMGN LTBP1 NMI ACADVL GMPR BTG1 SFXN2 EPHB6 TMEM14B RPIA SCD DUSP11 ITGB3BP ENC1 MSH2 EBAG9 RPS6KA3 TLNRD1 RBM14 SHC4 PIR AK3 WEE1 PCGF2 CXCL2 ZNF432 SERPIND1 LAPTM4B KLF9 HMGB3 FERMT3 PPP1R11 CD52 CYBA SQLE SPRY2 GUSB ANP32A NDFIP2 SLC11A2 NOP56 TPT1 OAT AUP1 NR4A2 HDHD5 TFRC NASP TMSB4X MICA TMEM74B VIM TPD52L1 F11R CEBPB ST3GAL5 RBP5 SLC12A4 SH3GLB1 BLVRB SNX5 FNDC4 LAMC1 TMEM9 COLGALT2 NUP160 MR1 HNRNPM LDHB ZNF282 AMFR DPF3 ENTR1 ARHGEF6 SRM CTBS EZH2 LMNB2 BAIAP2 PHC2 QSOX1 CHPT1 UPP1 CAP1 IRAK1 EPRS1 RRP15 PUM3 GATA1 TRPV2 BET1L HS3ST3A1 SIAH2 SNCA APBB3 MLC1 TGM2 RAB40C COPA TUSC3 H4C3 INSIG1 VPS26A CPNE7 LIAS TLCD3A ARL4A PPT1 PNMA1 MRPL17 TEAD4 ZFP36L1 ZNF185 FABP5 SEC22B COPG1 CRELD1 LARGE2 ANTXR2 DHCR7 SLC10A4 FOS MICAL1 CTSV ME1 ATP23 FUS MAPK13 TNFSF15 LDHA UCP2 SRC VPS9D1 ROR2 GALNT6 MRPL32 BTK CDC42EP5 PCDH1 ERP29 MCM10 NUMB PLAUR ALDOC LRP10 ARL2 CSRP1 EFNB2 MRPL35 HTATSF1 SMTN COMMD3 GDI1 GYPC SRSF1 ZNF212 PLP2 PBK AHSP PKP3 HIC2 ANXA1 VGF HPGD ELK1 ARMC8 ANK3 GATA2 MYBL2 SNTB2 PLEKHO1 MCM3 RRP9 MAP1LC3B SLC39A8 PSAT1 STOM URB2 EZR SURF2 TPM4 CCND2 ALAS2 KPNA2 EIF5 PXN PLA2G12A ZMIZ1 MMP25 NOC3L SH3BGRL2 S100A13 LPIN1 SRSF3 GABRE DOCK6 ST6GALNAC1 OVGP1 FRMD8 CCNDBP1 KCNH2 TMSB10 TRMT5 ARV1 PRSS2 FXYD5 SLC12A9 TXNL1 PLIN3 HSPB1 ACSL1 CBLB VAMP5 LRRC8A ZMYND8 IPO5 SLC40A1 MRPL16 E2F2 AGPAT1 H3-3B ARCN1 SPAG4 FGFRL1 SGK1 ACAT1 RDH10 BRIX1 CR1L PSME3 MAPK7 COL6A2 RFC5 MC1R CD93 ITPR1 CPT2 SAP30 PAPPA HAPSTR1 SYNGR2 GEM VHL MAP3K14 APLP2 MTMR4 NMRAL1 YPEL5 DYNC1LI1 RAN P2RX1 HCLS1 TNK2 PPP1R14C TCP11 MMP19 MXD4 BCL2L1 MBNL2 ACSS2 PIK3CG NBR1 PAK1IP1 RRS1 ATG12 SLC22A4 SYVN1 PHC1 MRPS18C UBE2G2 THAP7 GPR3 ITGB1 IGF1R CSRNP1 EHD1 GCHFR SEC24D HSPA14 VENTX ICAM4 ODC1 SMCO4 GEMIN5 SSBP1 YEATS4 GRWD1 PINK1
Column: FEB4-7-2008-s005.xls-Sheet1-Unnamed_2
Caption: this requirement had been determined 14, 16. These 1779 probes are summarized in Data **S5**  Data S5. Data set 5 (NCBI GEO accession number GSE12736). Its detail (see Ref. [14])  Click here for additional data file

Genes (1630): PTPN13 APOC3 KCNK1 TMEM50A TYK2 DHFR HAS2 GRIA2 PLPP2 CAPZA2 VSNL1 ZMYM6 AGTR1 CNTNAP2 GALNT12 PSD3 FGFR1 TF FKBP4 CRTC3 MYH7 SLCO2A1 TRANK1 LRRN3 ALCAM CCDC88A SMAD2 MICAL2 S100A13 ARID3B HDHD5 HMGA2 TM9SF3 GYPC OSBPL11 APOH DUSP6 SERPINE2 FEZ1 CYBA GNL3 TUBB3 TERF1 FGB PPP1R3C SERPINA1 MYO6 HSPB7 NFYB PDXDC1 STMN4 TTF2 ANAPC10 NUDT9 SMPX DECR1 KLHL7 PCSK5 SPHK1 CTSL PTPRN2 RAB38 GSTM2 ZKSCAN1 GLT8D2 IGF2BP3 UBE2G1 MAPT ZNF217 ZC3HAV1 SNX2 METTL5 HESX1 FABP7 HEPH NUP37 ITPR1 RABGGTB MTMR2 FKBP11 CLIC4 TSR1 TPD52 ZIC3 PRDX6 CALCB CD55 TOR1AIP2 TRIM36 PDK1 LAMA4 SEC23B TACSTD2 DCLK1 RSRP1 MOSPD1 PAX6 DLAT KDM6A S100A11 ATP6V0E1 RGL1 CD9 DCX HOXD9 PCDHGA11 SLC7A11 RAB11FIP1 CNTRL NBPF1 RPL15 CTSK RGCC SLC25A12 CYP1B1 GLRB SEMA4D CLDN4 MAP2 MT1HL1 FOXC1 PKP4 DNAJC12 TMEM14B GPR20 PLAGL1 CEP170 MEIS1 RPP25 TYRO3 SYT11 CHD3 SOX15 CDC50A HBA2 JUP TPM2 TTC3 SHANK2 NUDT21 MYLK3 CA14 ZIC1 CTH PPM1B PPAT A1CF PPP1R17 ATAT1 BST2 HOXB9 FXR1 CREG1 BPNT2 AKR1C2 TGFB1I1 CCKBR LRRC17 CD164 IFT27 CCDC92 CYP3A7 DZIP1 SYNPO DSTN NDN ABCA1 ANOS1 FUBP3 VCAM1 SC5D MLLT11 PCDHGC3 ADSS2 TAGLN TOX RABL6 TMED2 WFDC2 NAV3 IGFBP1 DKK1 PIEZO1 RREB1 ATP1B1 TNNC1 PPP6R2 MAP1B FAM13A CAPG REEP1 TMEFF1 PROM1 RBP1 RPS6KA2 RAB20 AMOTL2 TBL1X CRABP1 KMT5B DPM1 TRAK2 FZD6 CYP26A1 S100A10 OLFML2A MOB4 PGM3 REC8 ING2 TMEM123 GUCY1B1 MTMR4 INSM1 RUFY3 HOXA4 ARL4C GLDC COL13A1 DCAF7 ANXA11 PRPH PTK7 HECA VPS4B PKP2 ATP6V0E2 ZFHX3 NDRG4 COL6A1 KRT23 PRKAR1A KIDINS220 HAPLN1 HSPA12A TAF9 SPAG9 ACTN2 SWAP70 CCNL2 GNG3 AHCY PPP3CA SPTA1 GCNT2 GSTM1 CDC14B GPSM2 STK39 FAM117A CDC42EP4 PTN WARS1 AKAP9 TLE3 IGFBP3 PCBP4 LEMD3 SLC39A6 BCKDHB ARMCX2 APOA2 TM4SF4 ANKRD6 IL13RA1 LPGAT1 APP LSR TUBA1A TFAP2B AHSP ADM NPEPPS ENC1 ALDOB DARS1 ACSF2 RND3 NGFR CTPS2 APRT LMO3 SPTLC2 PDLIM3 TTN SHTN1 WDR47 TP63 RBMS3 ALDOA AZIN1 GMDS PTPRG PF4 GSTA4 PARD3 ZFP36L2 CKM CNN1 MYH6 CLDN3 AQP1 GASK1B RAD51AP1 AMD1 EEF1E1 HBG2 EFS HSPA4 HOXC10 WLS CAND2 PRIM2 P4HA1 OXR1 STXBP2 PCDHGA3 LAMP5 BCAT1 L1CAM IGF1 GFPT2 LHFPL2 VRTN LAMC1 RGS10 CSRNP3 PAPOLA TCF7L2 DNAJB6 ARPC2 GPI ATP6V1C1 KRT8 MTIF2 SDC4 GNG12 PAICS GYPB GPR37 CITED2 OLFM1 CSRNP2 STOM ELF3 HOXD10 SLC7A8 MSH2 ADGRB3 SGPP1 PGAM1 HOXA5 BCL11A KLHDC8A TGFB1 SMARCD3 MYL3 LYPD1 PKIG PIGF HSPB1 TNFAIP6 GSPT1 DOK5 HDAC1 JAM2 ANXA1 SHOX2 AFF1 CENPE AHSG TRIO GPRC5B WIF1 ITPKB LAP3 ARHGDIB HOMER1 SHMT2 MAZ PPL GRSF1 N4BP2L2 STC1 NPC2 KDM3A LRP2 PRR5 SERPINF2 RBM47 TNNI1 WNT5B NOVA1 HLX MYL2 SALL1 PMAIP1 LUM FGFR4 RUBCNL ZNF428 ITGA6 HAND1 MFHAS1 NID2 PLN CALU QKI RGS5 KDM5B RBM8A OVOL2 CPS1 CPB2 PCYT1B PEG10 CST1 GAS2 SLC29A1 RARRES2 KYNU ARPC3 SNCAIP CA3 PFKP BCL7A G0S2 LEF1 CSPG5 HNRNPDL ELOVL2 RAP1B PPFIBP1 PLPP1 IGFBP2 ATP7B TOMM20 GABRP PSME1 GPX7 MCM4 MYL4 PPBP ZCCHC24 PCOLCE2 KCTD12 DPP4 CHST15 MAFF ASMTL TRIB2 MEF2A CLNS1A BGN ZMYND11 MRS2 NR2F2 SCNN1A TNNT2 APOB LAPTM4A WDR1 HACD1 RPS20 SH3BGRL HBE1 GDPD2 EAPP MAGT1 MBNL3 SERPINA6 LIMCH1 LGMN NFU1 RAB1A STXBP1 APC COBLL1 CDS2 CENPF ALPL LGR5 ALG8 SPAG4 MCL1 WWP1 GCH1 CASK NBPF14 SAT1 RPE CBS PHACTR2 PLG RBP4 LEFTY2 CEBPD NUDT4 CHEK1 RAB9A RIMS3 PDIA6 ITIH1 APOC1 PLOD2 TRIM37 PRKD1 EWSR1 PLPP3 HOPX PDZRN3 WDR82 ULK2 WEE1 METTL16 PALM ACKR3 H2AC25 SERPINA5 NQO2 NPY NFIL3 MRPL17 AGT CD200 LARP4 DAG1 HHEX NLGN4X CNIH4 FAM110B TJP2 HOXA6 DAAM1 ETS2 CALD1 PTPRO POU5F1B HOXC6 CCNG2 PAWR ANGPTL3 CAPN2 MANBA PRKCI AK1 LGALS8 SGK1 MSN DSG2 MPC1 MCOLN3 BNIP3 TGFBR2 NCAN ZNF148 PLP1 PPT1 ACAT1 SLC1A1 EPS8 NUP54 ISYNA1 TOM1L1 CNDP2 SLC35D1 TEK QPRT EMX2 TMEM176A APOA1 EXOSC8 HSD17B2 ALDH1A1 ZNF91 SRGAP3 DKK2 PEG3 NPPB ATP1B3 JADE3 SSR1 KCMF1 NAALAD2 LDHA MAP3K9 PYCARD SST JARID2 MSX1 C6orf62 HERPUD1 CD24 TNFAIP3 KHDRBS3 RFX4 RTCA CIZ1 LLGL2 MAP2K1 DDAH1 PODXL ANKZF1 PKM KLF10 ATP1A3 BCL10 THBD KANK1 LGALS3 CPVL SOX10 MYL11 EIF1AX WT1 MAN2A1 DPPA4 VEGFA APOLD1 EDN3 MMRN1 PGAP1 EIF4E2 RADX PDE10A KLF7 EVL ADH1A GSTA2 DONSON APOA4 AP2B1 CD99 SMARCA2 DPYS SEPHS1 NEBL ALDOC CHST2 DMXL2 DNAJA2 PCOLCE NDRG1 S100P DERL1 ADAM10 RBM3 TRAF3 KBTBD11 C1QBP MAB21L1 CNPY2 RELN MYF5 APPBP2 NQO1 FBXL7 MYCBP TMEM151B FHL2 CUL4A CCDC93 AUNIP HAL CLDN6 TFPI RNF144A ANGEL2 COL6A3 KDELR3 SPC25 DICER1 HOXD4 SIX2 TBC1D9 ALDH1A2 HSPE1 SERPINB9 TMED10 AMPH BCL11B TASOR ALDH6A1 RAB25 GRB14 CD36 DESI2 GULP1 CA11 FOXH1 LAMP2 SOX9 CEP15 AMBP GYG2 PRSS23 SMAD6 PGRMC2 BCL2 WWC2 IL11RA HOXA10 C1GALT1 PUF60 BPGM ALAS2 MEOX1 NPM1 SUMO1 TFAP2C TMEM45A UBE2H SKIL OAT GATA6 ARHGAP29 PNMA2 FABP5 TNS1 SLC2A1 DOK4 EMP2 DCTN3 MYC SCAMP1 ABAT PLTP BASP1 ABI1 LPAR6 EPB42 KDR POSTN CFLAR PIEZO2 LPCAT1 DMD MGAT2 AP5M1 SERPING1 PCP4 C14orf132 ATP1A2 TRIM2 H2AZ2 THSD7A ST6GALNAC4 ADGRA2 LYN PIK3CB KLHL41 HOXD3 MEOX2 MEF2C PNPLA4 PNISR SERINC3 ATXN3 EPHA1 SYPL1 SGCE MAP4K1 AKAP11 WSB2 NNT ZFHX4 PRDX4 MYL9 SPTLC1 OSBPL10 ZNF423 STX3 GADD45A NETO2 SYT1 CAT ATP8A1 COL9A3 ELK3 C1orf115 SNAPC1 DNMT3B FLI1 ANKS1A ELAVL2 DACT1 IFITM1 IGF2 DIAPH2 GPM6A RND2 SLC30A5 DES OLIG2 ST3GAL6 KRT18 MTHFD2 TRPS1 PFKFB3 KCNK12 SINHCAF CCND2 NPR3 ATP10D TMSB4X THOC6 PMEPA1 TAF7 RXRB BAZ2B SETBP1 DLK1 RARA B4GALT4 DNMBP MRPL13 NHLH1 MST1 GADD45B MFAP4 MT1X SCN3A UGP2 EGLN1 TNNC2 KLF12 LGI1 FLRT2 NEDD4L TPI1 TNFAIP8 TAGLN3 SPOCK1 KLC1 LEPROTL1 EIF4E HEY1 CDH1 TTYH1 ZNF710 FOXG1 SERINC5 KATNBL1 MTDH HACD2 MBOAT2 MRC1 CD302 MYL7 ERBB2 THBS4 OAZ1 SLC39A14 CHD9 RSL1D1 PAX1 NR3C1 ST8SIA1 ALDH5A1 ZEB1 NSG2 OLFML3 FZD7 NAMPT TM9SF2 TRO ERBIN RIPK4 UCHL3 PCYOX1 PRNP KIF15 YIPF5 CDX4 TPR KIF1B MYF6 PDLIM4 ATP2A2 SLBP MAP7 TMEM204 CHRNA1 SPINK1 DDOST PFDN4 COQ2 FOXA2 MYCBP2 VMP1 FRZB DDIT4 NEUROD1 RAB3B CDX2 APLP1 LAMC3 DUSP9 SOX17 LAMA2 PABPN1 ACOT2 ARG1 SLC31A1 ASGR2 IER5 CRIPTO FAM3C MKNK2 LRBA RAB31 RBPMS FCHSD2 EIF2AK3 ZNF536 GREB1L PLEKHB2 DOCK9 RAB6A RDH11 ASS1 FABP1 IFITM2 FOS INSIG2 FRMD4A PPID ST6GAL1 NFE2L3 FOSL2 FKBP1B ITIH2 APOE RAI14 EZR MYH9 HSD17B11 PSEN1 TFAM AIDA BAMBI SELENOP TUFT1 CTSC SNURF GABARAPL1 SOX11 NUAK2 CHMP2A LGALS1 AQP3 LY6G6D HEATR1 NRBF2 IFT88 SH3BP4 CXCR4 CEBPB YBX3 F12 CALM1 MYH3 ETF1 ATP6V1D GLI3 RYBP PTX3 BMP2 MYOZ2 ELOC CDK7 MBD2 PDGFA SNAP25 TGFBI THOC7 VASH2 PGA3 ASGR1 OIP5 TGFBR3 H2AC18 DCPH1 F2 NDNF ZRANB1 HSPA5 GPHRA IL6ST BACH2 PTGES3 GGA2 APBA2 GCA ANK2 EDN1 RUNX1T1 SLC7A5 MPPED2 SPINT1 EDNRA CCNG1 AHNAK GPM6B DSP TM7SF2 CRYZ PAH VEGFD REV3L ACTN1 LIPG CETN3 GOLPH3L GRK5 MREG POU3F2 GSN NEB AKR1C1 SLC25A13 STMN2 BCHE GATA3 ERP44 HOXA9 MTUS1 TSC22D3 PDE4B APLNR MAB21L2 YWHAB PKIA COCH MKI67 PBK AMIGO2 SLIT1 JUN ZNF292 F2RL1 DLC1 CXCL14 TBX2 ACTA1 SLC11A2 CPD PMEL SPINT2 TPM1 ITGB5 MFGE8 NBEA HK2 CYTL1 CYP26B1 PDIA5 PLCB1 L1TD1 MAGI2 NPTN EN2 PCDHGA1 AHI1 SULT1E1 ANXA7 TRIM38 USP46 GAD1 STEAP1 TMEM255A SLC36A1 TTR MEGF9 PCDH7 PTPRF CRH ERLIN2 HTATIP2 NUP88 DDAH2 IGFBP5 RRAD SCRG1 F11R EVA1B GAL PRODH2 A2M NDRG3 PRSS8 LIFR TICAM2 BAZ1A COA1 DAZAP2 GRHL2 STK24 LDB3 ARPP19 TWIST1 ARHGAP45 PHF2 KNG1 TPP1 SERPINH1 RRAS2 CNR1 SLC4A1 SLC35F2 EPAS1 SORBS2 RBM15 ENO1 GRN FERMT2 TFPI2 UBFD1 HHIPL2 NTS HOXB5 SOCS2 DPYSL4 TNNT1 RAB33A CAPN6 UBE2L3 THBS1 PAMR1 UPP1 FMOD EFNA1 SEC24D CST3 PRIM1 NTRK2 HOXC5 MAGED2 SCUBE2 SERPIND1 TRAPPC6A M6PR EXOSC5 RAB22A NCALD CDH10 NKTR CSRP3 HBG1 ADAMTS1 CDYL GOLGB1 PAK5 GPRC5C NKX2-5 LEPR MN1 PMP22 ROBO1 DERA PGK1 NEFM RCBTB2 FAT4 USP9X MPEG1 MBNL1 NID1 ASCL1 CA2 APLP2 COA4 VAMP8 ERG28 HLA-C HPGD TRIM44 AKR1D1 ARNT2 CLU ASF1A HOXA1 NRAS BCL6 FBN1 RTL8C AGPAT5 DNAJC6 DMAC2L AFP EFCAB11 CTSE HLTF GBE1 ALPK3 RALA SLC39A8 TOB1 ZBTB16 SLC39A4 FZD1 ANXA5 EN1 RPRD1A ATG5 SPRY1 CXADR GPC6 POU5F1 RGS4 PDLIM1 ACTA2 SOX4 GAP43 ELOVL6 CHST7 MICA FASTKD1 KPNB1 MYO10 CDKN1B AUTS2 PTCH1 NMT1 GLB1 MACROH2A1 VTN BDH2 ATXN1 HPRT1 CACYBP DERL2 EDNRB CD44 FLII SORL1 MIF MCAM TSPAN6 SLC1A3 PEX2 CDKN1C DDHD2 GCNT1 NELL1 CDC6 PACS2 GPN3 CRIP2 PTPN12 ADH6 LHX2 ATF3 RAP2C NCKIPSD FAM162A ANKRD36B GSTM3 USO1 COL18A1 HOXA11 RRAGD UST TNMD RNF11 CGA SLC5A3 BTG3 MT1H ERG RTN1 SLC2A3 NR2F1 SLK BMP7 EBF2 P4HA2 RBM7 NDC1 NCAM1 GGH ITPRID2 PHF20 B3GNT2 LIN28A CLIP2 SACM1L MAPRE2 JAK1 LOX COL2A1 PABPC3 PDCD10 RNF128 BUB1 MXRA5 EIF4B ANXA9 DNAJB9 SERPINC1 TGIF1 ORC2 DACH1 CDO1 GREM1 UTP18 ZMYND8 CASP6 NRIP1 SERBP1 FN1 HADHB EMCN PTP4A2 POLR1D DNM1 NR1H4 PERP ARHGEF9 IFI16 HGD EPCAM SPRY4 NPY1R ABCG2 ANXA8L1 CLDN10 ADGRG1 LYPLA1 CMPK1 CUX2 IGFBP6 SLC3A2 LIMA1 MT2A PRR13 TTC28 ANXA4 TSPAN5 PPP1R1A INPP1 CA4 TRIP10 RALGDS DLGAP4 SERPINA4 ARG2 PHLPP1 PRKCZ MOXD1 TBXT KIF5C UBE2A KCNS3 CD300A PRRX1 CTSV APOC2 MT1G PIK3R3 EYA2 HBA1 SPTSSA MME TMEM35A FOLR1 BSG SYNGR3 ORM1 SOX3 GFPT1 FGG FST MXI1 NPHS2 P3H2 JADE1 POLR3G MTTP LAMA5 DIXDC1 RCHY1 DUSP5 KRT7 NHLH2 COL11A1 ARFGEF1 RIPPLY3 CTNND2 ESRP1 HSPA2 SEMA3A CDX1 PDGFC ZFAND6 TIMP3 EPHA3 NUDT3 PHOX2B TMEM243 RGS13 HSP90B1 TCF12 ROBO3 CERS2 MT1E HOXA2 CLDN7 REXO2 GRPEL1 CD93 IGFBP7 ARID3A FNBP1L DENND2B CDC23 FAP PCTP AKT3 SCHIP1 GLRX SEMA5A PPM1H PGM1 TMEM135 JADE2 LAPTM4B ANXA3 C3orf52 TUBB2B SACS SLC16A1 TPST2 ANXA2 R3HCC1 LY6E GUCA1A BMERB1 CXCL12 GDAP1L1 CYB5A ATP6AP2 BCR CXXC4 NT5E HS3ST1 SLC7A7 NPPA CD1D GDI1 ACSS3 ST18 FGF4 CEP76 MTCL1 H1-1 MYOF FGF17 PAK3 UBE2K VTCN1 SMPDL3B MYL1 HMGCS2 RGS2 EBAG9 TNC DLX2 ACTR2 HILPDA DENND1B FOXD1 COL4A6 SFPQ PABPC1 FBXO28 G3BP2 HMGA1 NUAK1 PTPRZ1 BMP4 COMMD3 PUS7 SULF1 PRL PCGF3 CPE SNCA HOXD1 RTN4 SRD5A1 SDHD AGO1 PDHB TSLIG3A BHLHE40 POU4F1 TDP2 NNAT FAM216A INA SMN1 SLC30A1 KRT19 KAT6A ADGRL3 STC2 HSPB3 SDC1 GLUL RALGAPA1 PRDX1 SMS GMFB FAM89B NRTN ZBTB20 HOMER3 CHMP2B VWA5A PDZK1 CAMK2N1 PDLIM2 CDH3 ARHGAP8 GDF1 MCUR1 SOS2 GJA1 COLEC12 VAMP7 TMEM176B CRMP1 HRG NMU LIPC TMEM131L NEFL CDIPT COL5A1 PCDH9 SH3BP5 MLLT3 CERS6 PHYH SENP7 HOXD11 NFIB CELSR2 SERPINF1 ATP1A1 HBZ TNFRSF21 TEAD4 ARL1 SLC1A4 AP1M2 MRPS30 TFAP2A NHERF1 DCHS1 POLI PAK2 GALNT7 FUT8 MT1F SNAP23 IGSF1 NEUROG1 NR2E1 MCFD2 UNG AKT1 LAMB1 DDR2 SLN PITX2 DSC2 KCNQ2 MECOM SLF2 TMEM47 SOBP FGA SLC2A10 DCAF6 SKAP2 MINPP1 PTMS RGS20 FRAT2 IQGAP1 DYNC1I1 PLIN2 APC2 LGR4 WNT2B ALB TNIK GAS1 FOXF1 AMMECR1 PTBP3 MEX3C PPM1E ARF3 GSTO1 RASSF2 SIX1 TERF2IP HLA-B HGF LEPROT DDC IRS1 SLC16A3 PSMD12 APOM TUBB2A MARCKS HEXIM1 QSOX1 TAF1D NELL2 MPZL1 CCNC JAKMIP2 VASH1 SNCG ELAVL4
Column: FEB4-7-2008-s004.xls-Sheet2-Unnamed_3
Caption: of 2148 probe sets for our analysis. These 2148 probes are summarized in Data **S4**  Data S4. Data set 4 (human embryo data: NCBI GEO accession number GSE18887). Its detail (see Ref. [7])  Click here for additional data file

Paper: PMC5715267
